Gene lists read by software from the paper's tables and supplementary files (Rummagene). Names were converted to human gene symbols, whatever the organism studied; row order is not kept.

Genes (12): CNGB1, PRPF31, USH2A, RP1, EYS, CNGA1, RPGR, PRPF3, RHO, RP2, CYP4V2, TOPORS
Column: mv-v28-96.nxml--Variants
Caption: molecular diagnoses, 33 patients visited our outpatient department. Their clinical characteristics are listed in **Table 2**  Clinical characteristics of the patients who visited outpatient department in 20 RP familiesUSH2ACYP4V2RP1RHOPRPF31PRPF3RP2TOPORSEYSCNGA1CNGB1RPGR

Paper: PMC9239900
